Paper: PMC4993814
Source: Rummagene, which extracts columns of genes from supplementary tables. Genes are given as human symbols even where the study used another organism, and not in the table's order.

Column: v1.xml-Table_2-Marker_positive
Genes (10): BCL2, BCL6, CD19, CD22, CD5, FCER2, GCSAM, LMO2, MME, MS4A1

Column: v1.xml-Table_3-Markerpositive
Genes (7): BCL6, CD5, FCER2, MME, MS4A1, SPN, ZAP70

Column: v1.xml-Table_5-Marker_positive
Genes (8): BCL6, CD19, CD22, CD5, FCER2, MME, MS4A1, SPN

Column: v1.xml-Table_6-Marker_positive
Genes (9): BCL2, BCL6, CD19, CD22, CD5, FCER2, MME, MS4A1, SPN

Column: v1.xml-Table_7-Marker_positive; v1.xml-Table_9-Marker_positive
Genes (9): CD19, CD22, CD38, CD5, FCER2, MME, MS4A1, NCAM1, SDC1

Column: v1.xml-Table_8-Marker_positive
Genes (8): CD19, CD22, CD5, FCER2, ITGAE, ITGAX, MME, MS4A1

Column: v1.xml-Table_10-MarkerPositive
Genes (9): BCL6, CD19, CD22, CD5, FCER2, MME, MS4A1, PAX5, TNFRSF8

Column: v1.xml-Table_12-Marker_positive
Genes (8): BCL2, CD19, CD22, CD34, CD5, FCER2, MME, MS4A1

Column: v1.xml-Table_13-Marker_positive
Genes (9): ANPEP, CD19, CD22, CD33, CD5, FCER2, KIT, MME, MS4A1
